Paper: PMC10248509 (part 2 of 2)
Source: Rummagene, which extracts columns of genes from supplementary tables. Genes are given as human symbols even where the study used another organism, and not in the table's order.

Column: Data_Sheet_6.CSV--GSE66724_DE-Genes_AND_GSE22255_DE-Genes_NOT_Autophagy_NOT_GSE58294_DE-genes
Caption: set of three differentially autophagy-related genes were identified: ARNT, CXCR4, and PTEN (Figure 7B; **Supplementary Table S6**)  Click here for additional data file
Genes (89): AMER3 ARHGAP28 ATL1 BCLAF3 BRSK2 BTNL9 C6orf62 CABLES1 CC2D2A CCBE1 CCDC136 CCZ1 CD9 CDC42BPA CEACAM7 CFDP1 CHCHD5 CTXND1 DYNC2LI1 EFEMP1 ELF5 ESRRA ETS2 FAM124A FGD2 FNDC5 FUT6 GLI2 GPR4 GRIN2A GRWD1 GUCY2C HFE HRH3 HTR4 IRS4 KCNIP3 KIAA2012 KLK15 KLK4 LPAR1 LTN1 MAGI3 MAST2 METTL14 MYO1H NRL NRP2 NUDT5 OGFOD1 OGFRL1 PAPPA2 PARP14 PBOV1 PFKFB1 PGAM5 PKD1L2 PLA2G12A PLCD3 PODN POU3F3 PPP1R13L PRDM6 PRKG2 RSKR SACK1E SAP30BP SEPSECS SLC17A3 SMR3B SPMIP5 SPN SPP1 SPSB1 SPTBN4 SRPX2 SS18 STAT2 STK32A SV2A TAF7L TGM2 TMEM102 TMPRSS6 TNF TSC22D1 WNK4 ZCCHC7 ZMYND8

Column: Data_Sheet_6.CSV--Autophagy_AND_GSE58294_DE-genes_AND_GSE66724_DE-Genes_NOT_GSE22255_DE-Genes
Caption: set of three differentially autophagy-related genes were identified: ARNT, CXCR4, and PTEN (Figure 7B; **Supplementary Table S6**)  Click here for additional data file
Genes (11): ATG12 ATG16L2 ATG2B BECN1 CTSB KLHL24 MAPK1 PIK3C3 RHEB TP63 ULK2

Column: Data_Sheet_6.CSV--Autophagy_AND_GSE58294_DE-genes_AND_GSE22255_DE-Genes_NOT_GSE66724_DE-Genes
Caption: set of three differentially autophagy-related genes were identified: ARNT, CXCR4, and PTEN (Figure 7B; **Supplementary Table S6**)  Click here for additional data file
Genes (21): ATG16L1 BAK1 CALCOCO2 CFLAR EIF2S1 FAS FOXO3 IKBKE ITGB1 LAMP1 MAP2K7 MBTPS2 NAMPT PPP1R15A RAB1A RAF1 RPS6KB1 SAR1A TM9SF1 TP53 WIPI2

Column: Data_Sheet_6.CSV--GSE58294_DE-genes_AND_GSE66724_DE-Genes_AND_GSE22255_DE-Genes_NOT_Autophagy
Caption: set of three differentially autophagy-related genes were identified: ARNT, CXCR4, and PTEN (Figure 7B; **Supplementary Table S6**)  Click here for additional data file
Genes (151): ABCC3 AGPAT3 AMFR ARID5B ARIH1 ARMH1 ASPH ASXL3 ATP2B2 BRCC3 C16orf46 CACNA1E CASP10 CBR1 CDK19 CDON CDS2 CEBPZOS CELF4 CHURC1 CNTNAP4 CPM CSTF2T CTBP2 CYP3A43 DCUN1D1 DLD DNAH2 DNAH3 DOCK5 DORIP1 DYNLT2 EDIL3 EFCAB6 EGR1 EPG5 EPHB1 EPS15L1 ERCC1 ESD FAAP20 FGF18 FNIP2 FOXP2 FRMD4A GALNT7 GART GBP4 GNAO1 GOSR1 GPALPP1 GPATCH2L GRIA3 GSDMB HIF3A IFT80 IKBIP IKZF4 IPO9 IRAG1 ITPRIPL2 IVNS1ABP JPH3 KDM5A LAYN LMF1 LUC7L3 MACF1 MIA2 MME MOV10 MYCN N4BP2L2 NAV1 NDUFA11 NFATC2IP NLGN2 PARVA PATJ PAX3 PDE9A PHLDB2 PIEZO2 PLEKHG3 PML POLR2D POU3F2 PPM1A PPP2R1B PPP4R3B PRDM11 PSMA3 PUS10 QDPR QRSL1 RAB3GAP1 RABGAP1 RBM33 RCC1L RILPL1 RIN3 RNF141 RPRD1B RPUSD3 RRAS RUNX1T1 SART3 SCRN3 SEZ6L SFRP2 SIGLEC6 SIRT5 SLAIN2 SLC6A6 SLC9A9 SLCO4C1 SMIM3 SPTBN1 STOML1 SVIP SYN2 TAB3 TBC1D2B TBX3 TK2 TMEM229B TOX4 TPH1 TRAPPC5 TRIM14 TRIM55 TTLL5 USP25 VPS33A WDFY2 WIPF2 WNT2B XPO5 ZEB2 ZNF182 ZNF200 ZNF224 ZNF287 ZNF397 ZNF451 ZNF562 ZNF595 ZNF627 ZNF654 ZNF704 ZXDC

Column: Data_Sheet_1.CSV--Table_S1_The_differentially_expressed_autophagy-related_genes_in_STROKE_Samples_Compared_to_Healthy_Samples_based_on_GSE58294
Caption: 129 autophagy-related DE genes between CE stroke and normal groups were identified (Figures 1Ab; **Supplementary Table S1**)  Click here for additional data file
Genes (129): AMBRA1 APOL1 ARNT ARSB ATF6 ATG12 ATG16L1 ATG16L2 ATG2B ATG3 ATG4A ATG4D ATG7 ATG9A ATIC BAG1 BAK1 BAX BCL2 BCL2L1 BECN1 BID BIRC5 BIRC6 CALCOCO2 CAMKK2 CANX CAPN1 CAPN10 CAPN2 CAPNS1 CASP1 CASP4 CASP8 CCR2 CD46 CDKN2A CFLAR CHMP2B CHMP4B CTSB CXCR4 DAPK1 DDIT3 DNAJB9 DRAM1 EDEM1 EIF2AK2 EIF2S1 EIF4G1 ERBB2 ERN1 FADD FAS FKBP1B FOXO3 GABARAP GABARAPL1 GABARAPL2 GNAI3 HGS HIF1A HSP90AB1 IKBKB IKBKE ITGB1 ITPR1 KIF5B KLHL24 LAMP1 LAMP2 MAP2K7 MAPK1 MAPK8 MAPK9 MBTPS2 NAMPT NBR1 NFE2L2 NFKB1 NLRC4 NPC1 NRG1 P4HB PELP1 PIK3C3 PPP1R15A PRKAB1 PRKAR1A PRKN PTEN PTK6 RAB11A RAB1A RAB24 RAB33B RAB7A RAC1 RAF1 RB1CC1 RELA RGS19 RHEB RPS6KB1 SAR1A SERPINA1 SESN2 SH3GLB1 SPNS1 SQSTM1 ST13 STK11 TBK1 TM9SF1 TNFSF10 TP53 TP63 TSC1 ULK1 ULK2 USP10 UVRAG VAMP3 VAMP7 VEGFA WDFY3 WIPI1 WIPI2 ZFYVE1

Column: Data_Sheet_5.CSV--Only_Autophagy
Caption: ATG2B, BECN1, CTSB, CXCR4, KLHL24, MAPK1, PIK3C3, PTEN, RHEB, TP63, and ULK2 (Figure 7A; **Supplementary Table S5**)  Click here for additional data file
Genes (22): ATG101 ATG13 ATG14 ATG4C CDKN1B CTSL EEF2K EIF2AK3 ERO1A FKBP1A HSPA8 IFNG NAF1 NCKAP1 NRG3 PARP1 RACK1 RUBCN SIRT1 SUPT20H VMP1 WDR45B

Column: Data_Sheet_5.CSV--Only_GSE58294_DE-genes
Caption: ATG2B, BECN1, CTSB, CXCR4, KLHL24, MAPK1, PIK3C3, PTEN, RHEB, TP63, and ULK2 (Figure 7A; **Supplementary Table S5**)  Click here for additional data file
Genes (396): A4GNT AADAT ABCC2 ABCD3 ABHD17C ACE2 ACKR4 ACSL3 ACVR1 ACVR2A ADAM21 ADAM9 ADAMTSL4 ADGRG7 ADH1A AGAP9 AGTPBP1 AKR1B10 ALG6 ALKBH1 ALX3 AMN1 AMOTL2 ANKRD55 ANLN ANXA3 APOF ARID4A ASGR1 ATAD1 ATP2B1 B3GALNT1 B3GALT2 B3GAT2 B3GNT5 BAZ1A BAZ2B BBS4 BCL10 BDNF BEX2 BIRC2 BMP5 BMPR1B BTBD8 C1GALT1 C3orf62 C5 C8orf48 C8orf88 CA7 CADM2 CASD1 CAVIN2 CC2D2B CCDC70 CCL8 CCPG1 CCR6 CD19 CD200 CDCA2 CELA1 CENPN CEP162 CEP76 CHD1 CHRDL1 CIMAP3 CLCN6 CLDN18 CMAS CMKLR2 CNNM4 CNTN3 CPEB4 CSGALNACT2 CTRL CXCL1 CYP7A1 DCAF12L2 DEFB132 DENND1C DGAT2 DGKK DMRT1 DMRTC2 DMXL2 DNA2 DNAI7 DNAJB8 DSC3 DUSP15 DYNLT2B E2F8 EIF3J ELOVL6 EME1 ENOX1 EPC2 EPX ERFE ERI2 ESCO1 ESF1 ESRP1 EXOC6B EXOC8 EXTL2 F2R FAM133A FAM8A1 FBXO30 FBXO34 FEM1C FOXD1 FRRS1L FZD3 FZD7 GABRA4 GADL1 GALNT14 GALP GCA GGH GIP GIPC2 GLRX2 GPC5 GPR17 GPR18 GPR22 GPT2 GRB14 H2AC8 H3-3A H3C6 HADHB HAS3 HMCN1 HMGN4 HMMR HP HSD3B2 HSF2 IER3 IP6K3 IRF2 ITPRIPL1 JADE3 JAK2 JKAMP KANK4 KAT2B KAT7 KBTBD3 KBTBD7 KCNJ2 KCNJ3 KCNRG KCTD9 KHDC4 KIF11 KIF20A KIFBP KLHL13 KLHL21 KLHL8 KLK11 KRCC1 KREMEN2 LAMC2 LANCL3 LHX2 LONRF3 LRIG3 LRP12 LRRC55 LRRN1 LXN LY6G6C LYPLA1 LYSMD1 LYSMD4 MAB21L2 MAP3K7CL MAP9 MBOAT1 MEFV METTL18 METTL25 METTL2B MINPP1 MLLT11 MORC3 MS4A14 MSS51 MT-ND6 MYH2 MYSM1 N4BP2 NAA25 NAT1 NBEA NCEH1 NDUFAF1 NECAB1 NECAP1 NIPSNAP3A NME5 NME6 NOD2 NOG NOS3 NR1D2 NR4A2 NTS OGDHL OLIG3 OR10H3 OR1E1 OR51E1 OTUD3 OXSR1 PAIP2B PAQR9 PARD6B PBK PCDHB1 PCDHB14 PCLAF PDCD10 PDE4B PFKFB3 PIP5K1B PIWIL4 PLD5 PLK2 PLS1 PNPLA1 PNPLA8 PPIL1 PPP1R8 PPP4R2 PRC1 PRDX3 PRL PROCR PROM1 PRR15L PRSS35 PSMA4 PTCD2 PTPRZ1 PTTG2 PWWP3B PYROXD1 RAB5B RAC3 RACGAP1 RASSF9 RBM41 RBMXL1 RELCH RERGL REV3L RLN2 RMI1 RNF103 RNF175 RNF183 RRM2B RS1 RTL9 RUNDC3B SAMD9 SBK1 SCP2D1 SDHAF3 SEMA3C SEMA4B SERPINA10 SGPP2 SH2D4B SHISA3 SHISA8 SLC12A6 SLC16A7 SLC17A6 SLC22A2 SLC25A40 SLC39A10 SLC4A4 SLC51A SLC67A1 SLC68A1 SLPI SMARCA5 SMARCAD1 SMCHD1 SNRNP27 SNX8 SOX7 SPAG1 SPG7 SPHKAP SRP54 SSB ST6GALNAC3 STAM STARD3NL STK38L STXBP3 STXBP5 STXBP6 SULT1B1 SYT3 TAAR2 TAF1L TAS1R2 TAS2R13 TAS2R16 TAS2R38 TBC1D19 TCEAL8 TCFL5 TCL1B TCN1 TENM2 TEX55 TLCD4 TMEM170B TMEM182 TMEM255A TMEM272 TMEM31 TNFAIP6 TNFSF18 TOB1 TOMM40L TOP2B TOPORS TPPP2 TRAPPC3L TRDN TRIP13 TSPAN13 TSPAN2 TTC14 TUBGCP5 UBA3 UBE2QL1 UBE4A UBL4B UBLCP1 UBQLN3 UGT2B4 UNC45B USP43 UXS1 VANGL2 VASH2 VN1R2 VRK2 VWC2 WDR47 WDR53 WDR75 WT1 WWC2 YTHDF3 ZACN ZBED8L ZBTB34 ZFP92 ZKSCAN7 ZMAT4 ZNF18 ZNF197 ZNF23 ZNF239 ZNF385B ZNF404 ZNF432 ZNF439 ZNF469 ZNF549 ZNF587B ZNF594 ZNF615 ZNF649 ZNF776 ZNF793 ZNF850 ZSWIM6 ZWINT

Column: Data_Sheet_5.CSV--Only_GSE66724_DE-Genes
Caption: ATG2B, BECN1, CTSB, CXCR4, KLHL24, MAPK1, PIK3C3, PTEN, RHEB, TP63, and ULK2 (Figure 7A; **Supplementary Table S5**)  Click here for additional data file
Genes (82): ABAT ABHD17B ADGRG2 AMER1 ANKRD26 APOBEC3B AQP11 ATL1 ATP1A2 BCLAF3 BEX1 C1orf87 C7 CA1 CADPS2 CCDC196 CEP44 DAO DYNC2LI1 FAM169A FAM174A FKBP6 FOXG1 GABRB3 GAL GHR GRB7 H2BC9 HDIP1 HLTF IFNA16 IGSF11 IL5 IQCF3 KIAA2012 KIF16B LDHC LIG4 LRRC2 LRRC20 MATR3 MC2R MYO1H NEB NLRP8 NPHS2 NRL NUDT11 OLFM2 PCSK1N PDCD4 PHLPP2 PLA2G12B PM20D2 PPP1R13L PRKG2 PSG4 RAB11FIP2 RASGRP3 RASSF10 RPGRIP1L RWDD3 SEC14L4 SEC22A SLC27A6 SLC7A3 SPIN4 SPMIP5 ST6GAL2 SYNDIG1L TMEM102 TNF TNFSF9 TRIM55 TRMT10A TVP23B UMAD1 WNT1 ZNF154 ZNF367 ZNF442 ZNF718

Column: Data_Sheet_5.CSV--Autophagy_AND_GSE58294_DE-genes_NOT_GSE66724_DE-Genes_NOT_GSE41177_DE-Genes
Caption: ATG2B, BECN1, CTSB, CXCR4, KLHL24, MAPK1, PIK3C3, PTEN, RHEB, TP63, and ULK2 (Figure 7A; **Supplementary Table S5**)  Click here for additional data file
Genes (6): BIRC6 PTK6 RAB33B RB1CC1 TBK1 TNFSF10

Column: Data_Sheet_5.CSV--Autophagy_AND_GSE41177_DE-Genes_NOT_GSE58294_DE-genes_NOT_GSE66724_DE-Genes
Caption: ATG2B, BECN1, CTSB, CXCR4, KLHL24, MAPK1, PIK3C3, PTEN, RHEB, TP63, and ULK2 (Figure 7A; **Supplementary Table S5**)  Click here for additional data file
Genes (68): ARSA ATF4 ATG10 ATG2A ATG4B ATG5 ATG9B BAG3 BNIP1 BNIP3L CASP3 CDKN1A CLN3 CTSD CX3CL1 DAPK2 DIRAS3 DLC1 DNAJB1 EEF2 EGFR EIF4EBP1 FOS FOXO1 GAA GAPDH GOPC GRID1 GRID2 HDAC1 HDAC6 HSPA5 HSPB8 IL24 IRGM ITGA3 ITGA6 ITGB4 MAP1LC3A MAP1LC3B MAP1LC3C MAPK3 MAPK8IP1 MLST8 MTMR14 MTOR MYC NKX2-3 NRG2 PEA15 PEX14 PEX3 PIK3R4 PINK1 PRKCD PRKCQ RAB5A RB1 RPTOR SIRT2 SPHK1 TMEM74 TP53INP2 TP73 TSC2 TUSC1 ULK3 WDR45

Column: Data_Sheet_5.CSV--GSE58294_DE-genes_AND_GSE66724_DE-Genes_NOT_Autophagy_NOT_GSE41177_DE-Genes
Caption: ATG2B, BECN1, CTSB, CXCR4, KLHL24, MAPK1, PIK3C3, PTEN, RHEB, TP63, and ULK2 (Figure 7A; **Supplementary Table S5**)  Click here for additional data file
Genes (20): ABTB3 AHCTF1 BKGD DORIP1 EPHA7 FAM185A GALNT7 GCLM GRAMD1C HSPA13 KIF4A KL ORC2 PTAR1 RTN4IP1 TRIM6 YIPF4 ZNF208 ZNF596 ZNF627

Column: Data_Sheet_5.CSV--GSE66724_DE-Genes_AND_GSE41177_DE-Genes_NOT_Autophagy_NOT_GSE58294_DE-genes
Caption: ATG2B, BECN1, CTSB, CXCR4, KLHL24, MAPK1, PIK3C3, PTEN, RHEB, TP63, and ULK2 (Figure 7A; **Supplementary Table S5**)  Click here for additional data file
Genes (434): A2ML1 AACS ABCC1 ACAN ACVRL1 ADAM30 ADGRA1 ADGRG6 ADPRH ADRA2B AIFM3 AJAP1 AKR1C4 ALDH1A3 AMER3 ANKRD13D ANKUB1 AOC3 APLF APPL2 AQP4 ARHGAP28 ARHGAP35 ARHGEF25 ARMC6 ASAP3 ATOH8 ATP6V1B1 ATP9A ATXN7L1 AUH BACE1 BACE2 BAIAP2L1 BEX4 BMF BRD1 BRD10 BRSK2 BTBD8 BTNL9 C1QL1 C1QTNF1 C1QTNF6 C1QTNF7 C6orf62 CABLES1 CABYR CACTIN CAND1 CAPG CAV2 CBLN3 CBX7 CC2D2A CCBE1 CCDC136 CCDC27 CCDC34 CCDC80 CCDC85B CCZ1 CD1C CD300LG CD9 CDC42BPA CDH20 CDH4 CDK8 CDKN2C CDYL CEACAM7 CEP192 CEP83 CFDP1 CHCHD5 CIB2 CLBA1 CLK4 CLPX CNBD2 CNGA4 CNTNAP1 CNTNAP4 COL11A2 COL27A1 COL4A2 COMMD2 CPNE1 CPXM2 CRACDL CROT CRYBA2 CSNK1G2 CTIF CTXND1 CWH43 CXCL10 CXCL14 CYB561 DCK DIXDC1 DLGAP2 DOCK7 DUSP4 DZIP1L EFEMP1 EHD3 ELANE ELF5 ELK1 ENG EPHB3 ERBIN ERCC4 ESRRA ETS2 ETV4 EVC F2RL1 FABP4 FADS2 FAM124A FAM219B FANCD2 FASTKD5 FEZF2 FGB FGD2 FGF22 FGFRL1 FILIP1L FKBP8 FNBP1L FNDC5 FPGS FRA10AC1 FUT6 GABBR1 GABRR1 GBP4 GCAT GFRA2 GFRA3 GLB1L GLI2 GLT8D2 GPR157 GPR26 GPR39 GPR4 GPR45 GPRC5B GPRIN2 GRIA4 GRIN2A GRINA GRWD1 GSC2 GSTP1 GUCY1A2 GUCY2C GUK1 GYPB H2AJ H2BC12L H6PD HAP1 HCFC1R1 HEATR5B HFE HIC1 HLA-DRB4 HMGCS1 HMX2 HOXA11 HOXB9 HPD HPGD HPS6 HRH3 HS1BP3 HSPG2 HTR3B HTR4 IDUA IFNB1 IFT88 IMPG2 INTS1 IRAK4 IRF2BP1 IRS4 ITGA11 JRK KCNC3 KCNIP3 KCNT1 KIAA1549 KIF6 KIRREL1 KLHDC7A KLK15 KLK4 KNDC1 LGI4 LLPH LNP1 LOC389831 LOXL1 LOXL2 LPAR1 LPAR5 LPIN3 LRCH1 LRRC1 LTB4R2 LTN1 LY6K MAFB MAFF MAGEA8 MAGI3 MALT1 MAMDC2 MAN2C1 MAPK15 MAPRE3 MAST2 MBTD1 ME1 MED12L METTL14 MFSD2A MGAT4D MID1 MMD MMEL1 MRE11 MS4A3 MUC5B MXRA8 MYL4 MYO7B MYOCD NAT14 NEDD1 NEK4 NEK5 NEK7 NES NEURL4 NHS NID1 NLGN2 NME7 NRP2 NUDT5 ODAD4 ODF2L OGFOD1 OGFRL1 OIT3 OPTN OR1F1 OTOS P2RY2 PACRGL PAPPA2 PARD3 PARP14 PATE1 PBOV1 PCBD2 PDZD7 PFKFB1 PGAM5 PGGHG PGGT1B PHC3 PHF21B PIGR PKD1L2 PKNOX1 PKP1 PLA2G12A PLCD3 PNLIPRP1 PODN POLA1 PON3 POU3F3 POU4F2 PPP1R17 PRDM6 PRDX6 PROM2 PSG6 PSKH2 PSMF1 PTK2 PTPN12 PTPN21 PTPRB PURB PVR PXDN QTGAL RAB3A RAB3GAP1 RALGPS1 RARB RBM48 RFC5 RFLNB RGS5 RIN2 RNF125 ROGDI RPGRIP1 RPLP2 RPS23 RSKR RTN4RL1 RTP1 RUNX2 RXRG SACK1E SAMD10 SAP30BP SARS2 SC5D SCFD2 SCNN1D SEC16B SEMA6D SEPSECS SERPINE2 SFRP1 SH3TC1 SHD SHISA9 SIM1 SIX2 SLBP SLC12A7 SLC17A3 SLC2A8 SLC30A8 SLC45A3 SLC5A4 SLC60A1 SLC6A5 SLC71A1 SLC9A5 SLCO1A2 SLFNL1 SLITRK1 SMR3B SNAI1 SOHLH1 SPATA31F3 SPN SPP1 SPSB1 SPTBN4 SPZ1 SRPX2 SS18 SSBP3 STAT2 STIM2 STK32A STXBP2 SV2A SV2B SYNGAP1 TADA1 TAF1 TAF7L TAT TDRD5 TET1 TFDP2 TGM2 THSD7A THY1 TIMP3 TINCR TMEM161B TMEM217 TMEM231 TMEM98 TMPRSS6 TNMD TNNT2 TOMM40 TRDMT1 TREML4 TRERF1 TRIM24 TRMT10B TRMT2B TRMT9B TRPC6 TRPM1 TSC22D1 TSLIG3B TSPY1 TSTD2 TTC12 TUBA4B TWSG1 UNKL UTF1 VIT WDR27 WEE1 WNK2 WNK4 ZBTB1 ZC2HC1C ZCCHC7 ZMYND8 ZNF180 ZNF251 ZNF264 ZNF343 ZNF385C ZNF488 ZNF626 ZNF711 ZNF85 ZNF852

Column: Data_Sheet_5.CSV--Autophagy_AND_GSE58294_DE-genes_AND_GSE41177_DE-Genes_NOT_GSE66724_DE-Genes
Caption: ATG2B, BECN1, CTSB, CXCR4, KLHL24, MAPK1, PIK3C3, PTEN, RHEB, TP63, and ULK2 (Figure 7A; **Supplementary Table S5**)  Click here for additional data file
Genes (109): AMBRA1 APOL1 ARSB ATF6 ATG16L1 ATG3 ATG4A ATG4D ATG7 ATG9A ATIC BAG1 BAK1 BAX BCL2 BCL2L1 BID BIRC5 CALCOCO2 CAMKK2 CANX CAPN1 CAPN10 CAPN2 CAPNS1 CASP1 CASP4 CASP8 CCR2 CD46 CDKN2A CFLAR CHMP2B CHMP4B DAPK1 DDIT3 DNAJB9 DRAM1 EDEM1 EIF2AK2 EIF2S1 EIF4G1 ERBB2 ERN1 FADD FAS FKBP1B FOXO3 GABARAP GABARAPL1 GABARAPL2 GNAI3 HGS HIF1A HSP90AB1 IKBKB IKBKE ITGB1 ITPR1 KIF5B LAMP1 LAMP2 MAP2K7 MAPK8 MAPK9 MBTPS2 NAMPT NBR1 NFE2L2 NFKB1 NLRC4 NPC1 NRG1 P4HB PELP1 PPP1R15A PRKAB1 PRKAR1A PRKN RAB11A RAB1A RAB24 RAB7A RAC1 RAF1 RELA RGS19 RPS6KB1 SAR1A SERPINA1 SESN2 SH3GLB1 SPNS1 SQSTM1 ST13 STK11 TM9SF1 TP53 TSC1 ULK1 USP10 UVRAG VAMP3 VAMP7 VEGFA WDFY3 WIPI1 WIPI2 ZFYVE1

Column: Data_Sheet_5.CSV--GSE58294_DE-genes_AND_GSE66724_DE-Genes_AND_GSE41177_DE-Genes_NOT_Autophagy
Caption: ATG2B, BECN1, CTSB, CXCR4, KLHL24, MAPK1, PIK3C3, PTEN, RHEB, TP63, and ULK2 (Figure 7A; **Supplementary Table S5**)  Click here for additional data file
Genes (543): ABCC3 ABCC9 ACOX3 ACVR1B ADH5 ADISSP AGFG2 AGPAT3 AHDC1 AIF1 AKAP8L AKIRIN2 AKTIP ALB AMFR AMPD3 ANGPT1 ANKRD10 ANO4 AP1M1 APEX2 APOL6 ARF6 ARID5B ARIH1 ARL6IP1 ARMH1 ARPP19 ARSD ASPH ASXL3 ATF7 ATP2A2 ATP2B2 ATP2C1 AZIN1 BAGE BBX BCL2L14 BCR BLTP1 BRCC3 BRD8 BRWD1 BUB1 C16orf46 CACNA1E CACNG8 CALD1 CAP2 CAPN7 CASP10 CATSPERT CBR1 CCAR2 CCDC61 CCHCR1 CCNA2 CCND3 CCNG2 CD6 CD80 CDH11 CDK1 CDK13 CDK19 CDKN2D CDON CDS2 CEBPZOS CELF4 CEP89 CFAP65 CGAS CHAC1 CHD2 CHPT1 CHURC1 CIZ1 CKAP2 CLCA2 CLCN3 CLDN23 CLPB CLXN CNDP1 CPM CREBRF CSTF2T CT55 CTBP1 CTBP2 CUL5 CXADR CXCL12 CYB5B CYP3A43 CYTH3 DCAKD DCUN1D1 DDX17 DDX20 DDX49 DEPDC1 DIP2B DIS3 DLD DLGAP4 DNAH2 DNAH3 DNAJC9 DOCK5 DPF2 DPP8 DPYD DRC11 DUSP3 DYNLT2 DYRK1B EDIL3 EFCAB6 EFHC1 EGLN1 EGR1 EML4 EPG5 EPHB1 EPS15L1 ERCC1 ESD ETNK1 EVI5L EXOC6 FAAP20 FAM162A FAM217B FAM76B FARP1 FARSB FBP1 FBXO33 FCRL3 FCRL4 FCRL5 FERMT2 FGF18 FGFR1OP2 FNIP2 FOXP2 FOXP3 FRAT1 FRMD4A FZR1 GART GET1 GLS GNAO1 GOSR1 GPALPP1 GPATCH2L GPD2 GPM6A GPR137 GPR27 GRB2 GRIA3 GSDMB GTF2A2 GUCA1C HAPSTR1 HAVCR2 HDAC9 HEBP2 HECTD4 HELLS HIF3A HLCS HOXD10 HSD17B1 HSD17B12 IBA57 IFNGR1 IFT80 IKBIP IKZF4 INF2 INSR IPO9 IRAG1 IRAG2 IRF5 IRGQ IRS2 ITCH ITFG1 ITPKB ITPRIPL2 ITSN1 IVNS1ABP JDP2 JPH3 KATNAL1 KDM4B KDM4C KDM5A KIAA0825 KIF23 KIF25 KIZ KLF7 KLHL29 KMT2A KPNA1 KRIT1 KYNU LASP1NB LAYN LCP2 LIG3 LIMCH1 LIN37 LIN7A LMAN1 LMF1 LNPEP LRP1 LRRC28 LRRC37A3 LRRFIP1 LSM14A LUC7L3 LYPLAL1 MACF1 MACROD2 MAGEB4 MAML2 MAP3K20 MAP3K6 MAU2 MCM7 MCTP2 MED17 MEF2A MFN1 MGAT4A MIA2 MME MMUT MNT MOV10 MRPS25 MSI2 MTA1 MTFMT MTMR1 MYCN MYOZ2 N4BP2L2 NANS NAV1 NCLN NDE1 NDRG2 NDUFA11 NEDD4L NET1 NF2 NFATC2IP NHERF1 NODAL NPAS3 NRDE2 NRF1 NRROS NRXN2 NSD3 NSUN3 NSUN4 NUP98 NXPE3 OGFOD3 OLFML3 OPRM1 OR2H1 OSBP2 OSGIN2 OTUD7B P2RY10 PABIR2 PARVA PATJ PAX3 PAX8 PCGF3 PCM1 PCMTD2 PCSK2 PDE5A PDE7A PDE9A PDGFB PDK3 PDS5A PDS5B PELI1 PELI2 PHKG1 PHLDB2 PID1 PIEZO2 PITPNC1 PLD3 PLEKHG3 PML PNKP POLR2D POLR3D POU3F2 PPCDC PPM1A PPP2R1B PPP2R5E PPP3CC PPP4R3B PRDM11 PRUNE1 PRUNE2 PSMA3 PTGER3 PTGR3 PTPMT1 PUS10 PYGO2 QDPR QRSL1 QTMAN R3HDM1 RAB11FIP4 RAB2A RABGAP1 RASAL2 RASL11B RASSF3 RBBP6 RBM22 RBM33 RBM39 RBMS1 RBSN RCC1L RCOR3 RDX RECK REL REPS2 RFX1 RGMA RGS12 RHOBTB3 RILPL1 RIMKLB RIN3 RIOX2 RIT1 RLIM RNF141 RNMT RO60 RORC RPA1 RPRD1A RPRD1B RPS15 RPUSD3 RRAS RUNX1T1 RXFP2 RYBP SAFB SALL3 SAP30 SART3 SCRN3 SCYL2 SCYL3 SEC62 SEMA4F SEMA6C SERAC1 SEZ6L SFRP2 SGCD SGSM3 SHANK2 SIGLEC6 SIPA1L2 SIRT5 SKIL SLA2 SLAIN2 SLC16A1 SLC19A1 SLC1A3 SLC25A12 SLC29A3 SLC2A5 SLC35E1 SLC44A1 SLC45A4 SLC6A6 SLC9A9 SLCO4C1 SLITRK4 SMAD2 SMARCA2 SMIM10L1 SMIM3 SNPH SOBP SOS1 SP3 SPAG9 SPATA24 SPATC1L SPHK2 SPRR1B SPRYD7 SPTBN1 SPX SRPK2 SRRM5 SRRT SRSF5 ST14 ST8SIA4 STAB1 STAG1 STK17B STK35 STK4 STOML1 STRN STX17 STYXL1 SVIP SYN2 SYNGR1 TAB3 TACC1 TAF5 TBC1D24 TBC1D2B TBX3 TK2 TLK1 TMCC3 TMED4 TMEM229B TMEM97 TMLHE TNFRSF4 TNKS TNPO1 TOR1AIP2 TOX4 TPH1 TPST2 TRAPPC5 TRIM14 TRIM3 TRIM50 TRMT61A TSGA10 TSHZ3 TST TTC28 TTLL5 TTN TTPA TTYH2 TUBA4A TUT1 U2AF1 UBE2B UBE2G1 UBE2I UBE2J1 UBE3D UBXN2B UGT3A1 UNC119B USP2 USP25 USP32 USP48 UTP18 VCPKMT VMO1 VPS33A VPS37C WARS1 WDFY2 WDR48 WDR55 WIPF2 WLS WNT2B XIAP XPNPEP3 XPO5 YBX1 ZBTB22 ZEB2 ZFAND2A ZFP42 ZFR ZFTA ZMYM6 ZMYND15 ZNF117 ZNF143 ZNF182 ZNF200 ZNF224 ZNF287 ZNF333 ZNF335 ZNF395 ZNF397 ZNF451 ZNF526 ZNF551 ZNF562 ZNF595 ZNF616 ZNF618 ZNF654 ZNF703 ZNF704 ZNF805 ZNF839 ZXDC ZYG11B

Column: Data_Sheet_5.CSV--Autophagy_AND_GSE58294_DE-genes_AND_GSE66724_DE-Genes_AND_GSE41177_DE-Genes
Caption: ATG2B, BECN1, CTSB, CXCR4, KLHL24, MAPK1, PIK3C3, PTEN, RHEB, TP63, and ULK2 (Figure 7A; **Supplementary Table S5**)  Click here for additional data file
Genes (14): ARNT ATG12 ATG16L2 ATG2B BECN1 CTSB CXCR4 KLHL24 MAPK1 PIK3C3 PTEN RHEB TP63 ULK2

Column: fneur-14-1097623.pdf-1-DE-genes_AND; fneur-14-1097623.nxml--DE-genes_AND_Autophagy
Caption: >1.5, including 37 upregulated genes and four downregulated genes, which were presented with heatmap (**Table 1**)  Forty-one differentially expressed autophagy-related genes in STROKE samples compared to healthy samples based on GSE58294SERPINA1WDFY3ERN1CTSBNRG1PRKAR1ACANXCASP1FKBP1BCFLARSH3GLB1VEGFAMAPK1LAMP2RAB11AATF6EIF2AK2ATG7TM9SF1CALCOCO2CXCR4CASP8ZFYVE1FASCDKN2ABIRC5FOXO3PTK6CD46PIK3C3CCR2DRAM1WIPI1NPC1VAMP7PTENGNAI3P4HBBAG1RHEBBCL2L1
Genes (41): ATF6 ATG7 BAG1 BCL2L1 BIRC5 CALCOCO2 CANX CASP1 CASP8 CCR2 CD46 CDKN2A CFLAR CTSB CXCR4 DRAM1 EIF2AK2 ERN1 FAS FKBP1B FOXO3 GNAI3 LAMP2 MAPK1 NPC1 NRG1 P4HB PIK3C3 PRKAR1A PTEN PTK6 RAB11A RHEB SERPINA1 SH3GLB1 TM9SF1 VAMP7 VEGFA WDFY3 WIPI1 ZFYVE1

Column: Data_Sheet_2.CSV--node1
Caption: experimentally determined interaction, automated text mining, and the combined score was presented (Figure 3C; **Supplementary Table S2**)  Click here for additional data file
Genes (31): ATF6 ATG7 BCL2L1 BIRC5 CALCOCO2 CANX CASP1 CASP8 CCR2 CDKN2A CFLAR CTSB CXCR4 DRAM1 EIF2AK2 ERN1 FAS FOXO3 GNAI3 MAPK1 NPC1 NRG1 P4HB PIK3C3 PTEN RAB11A RHEB SERPINA1 VAMP7 WDFY3 WIPI1

Column: Data_Sheet_2.CSV--node2
Caption: experimentally determined interaction, automated text mining, and the combined score was presented (Figure 3C; **Supplementary Table S2**)  Click here for additional data file
Genes (31): ATF6 ATG7 BAG1 BCL2L1 CALCOCO2 CASP1 CASP8 CDKN2A CFLAR CTSB CXCR4 ERN1 FAS FOXO3 GNAI3 LAMP2 NRG1 P4HB PIK3C3 PRKAR1A PTEN PTK6 RAB11A RHEB SERPINA1 SH3GLB1 VAMP7 VEGFA WDFY3 WIPI1 ZFYVE1
